Source: Rummagene, which extracts columns of genes from supplementary tables. Genes are given as human symbols even where the study used another organism, and not in the table's order.

Genes (7): RPS6 GSK3B MLST8 RPS6KB1 EIF4B RPTOR AKT1
Column: dddt-10-1501.nxml--Gene_symbol
Caption: Primer sequences for qPCR detection of mTOR-related genesmTORMLST8RPTORRITOREIF4BRPS6RPS6KB1AKT1GSK3B

Paper: PMC4841413
